Paper: PMC6889285
Source: Rummagene, which extracts columns of genes from supplementary tables. Genes are given as human symbols even where the study used another organism, and not in the table's order.

Column: 41525_2019_106_MOESM3_ESM.xlsx-Updated_genes-ENS_id
Caption: Supplementary Data 2
Genes (190): ACY1 ADGRV1 ADNP ADSL AHDC1 ALDH7A1 ALG13 AMT ANKRD11 ARHGEF9 ARID1A ARID1B ARX ASAH1 ASXL1 ASXL3 ATP1A3 ATP6AP2 ATRX AUTS2 BCL11A BRAF CACNA1A CACNA1D CACNA1H CACNB4 CASK CASR CBL CCDC88A CDK13 CDKL5 CHAMP1 CHD2 CHD4 CHD8 CHRNA2 CHRNA4 CHRNA7 CHRNB2 CLCN2 CLN3 CLN5 CLN6 CLN8 CNKSR2 CNTN2 CNTNAP2 CPA6 CPT2 CREBBP CSNK1G1 CSTB CTSD DCX DEPDC5 DNM1 DOCK7 EFHC1 EHMT1 ELP4 EP300 EPM2A FASN FOLR1 FOXG1 FRRS1L GABBR2 GABRA1 GABRB3 GABRD GABRG2 GAMT GATAD2B GCSH GFAP GLDC GNAO1 GOSR2 GRIN2A GRIN2B HADH HCN1 HECW2 HNRNPU IER3IP1 IQSEC2 KANSL1 KCNA1 KCNA2 KCNB1 KCNC1 KCNH1 KCNJ10 KCNMA1 KCNQ2 KCNQ3 KCNT1 KCTD7 KIFBP LGI1 LIAS MAGI2 MAPK10 MBD5 ME2 MECP2 MED17 MEF2C MFSD8 MTHFR NECAP1 NEXMIF NHLRC1 NRXN1 PAX6 PCDH19 PHGDH PIGA PIGN PIGQ PIGT PLCB1 PNKP PNPO POLG PPT1 PRICKLE1 PRICKLE2 PRRT2 QARS1 RNASEH2A RNASEH2B RNASEH2C RTTN RYR3 SAMHD1 SCARB2 SCN10A SCN1A SCN1B SCN2A SCN8A SCN9A SESN3 SGCE SHOX SIK1 SLC12A5 SLC13A5 SLC16A2 SLC19A3 SLC1A2 SLC25A22 SLC2A1 SLC35A2 SLC35A3 SLC6A1 SLC9A6 SMARCA2 SMARCA4 SMARCB1 SMARCE1 SNIP1 SNX27 SPAST SPG7 SPTAN1 SRPX2 ST3GAL3 ST3GAL5 STRADA STX1B STXBP1 SYN1 SYNGAP1 SZT2 TBC1D24 TBL1XR1 TCF4 TPP1 TREX1 TRIM8 TSC1 TSC2 TSEN15 UBE2A UBE3A WDR45 ZEB2

Column: 41525_2019_106_MOESM3_ESM.xlsx-Updated_genes-Gene_symbol
Caption: Supplementary Data 2
Genes (190): ACY1 ADGRV1 ADNP ADSL AHDC1 ALDH7A1 ALG13 AMT ANKRD11 ARHGEF9 ARID1A ARID1B ARX ASAH1 ASXL1 ASXL3 ATP1A3 ATP6AP2 ATRX AUTS2 BCL11A BRAF CACNA1A CACNA1D CACNA1H CACNB4 CASK CASR CBL CCDC88A CDK13 CDKL5 CHAMP1 CHD2 CHD4 CHD8 CHRNA2 CHRNA4 CHRNA7 CHRNB2 CLCN2 CLN3 CLN5 CLN6 CLN8 CNKSR2 CNTN2 CNTNAP2 CPA6 CPT2 CREBBP CSNK1G1 CSTB CTSD DCX DEPDC5 DNM1 DOCK7 EFHC1 EHMT1 ELP4 EP300 EPM2A FASN FOLR1 FOXG1 FRRS1L GABBR2 GABRA1 GABRB3 GABRD GABRG2 GAMT GATAD2B GCSH GFAP GLDC GNAO1 GOSR2 GRIN2A GRIN2B HADH HCN1 HECW2 HNRNPU IER3IP1 IQSEC2 KANSL1 KCNA1 KCNA2 KCNB1 KCNC1 KCNH1 KCNJ10 KCNMA1 KCNQ2 KCNQ3 KCNT1 KCTD7 KIFBP LGI1 LIAS MAGI2 MAPK10 MBD5 ME2 MECP2 MED17 MEF2C MFSD8 MTHFR NECAP1 NEXMIF NHLRC1 NRXN1 PAX6 PCDH19 PHGDH PIGA PIGN PIGQ PIGT PLCB1 PNKP PNPO POLG PPT1 PRICKLE1 PRICKLE2 PRRT2 RNASEH2A RNASEH2B RNASEH2C RTTN RYR3 SAMHD1 SCARB2 SCN10A SCN1A SCN1B SCN2A SCN8A SCN9A SESN3 SGCE SHOX SIK1 SLC12A5 SLC13A5 SLC16A2 SLC19A3 SLC1A2 SLC25A22 SLC2A1 SLC35A2 SLC35A3 SLC6A1 SLC9A6 SMARCA2 SMARCA4 SMARCB1 SMARCE1 SNIP1 SNX27 SPAST SPG7 SPTAN1 SRPX2 ST3GAL3 ST3GAL5 STRADA STX1B STXBP1 SYN1 SYNGAP1 SZT2 TBC1D24 TBCE TBL1XR1 TCF4 TPP1 TREX1 TRIM8 TSC1 TSC2 TSEN15 UBE2A UBE3A WDR45 ZEB2

Column: 41525_2019_106_MOESM2_ESM.xlsx-Sheet1-Gene_symbol
Caption: Further information on research design is available in the **Nature Research Reporting Summary**  Supplementary Data 1
Genes (16): ALDH7A1 ATRX CDKL5 CHD2 DEPDC5 ELP4 KCTD7 PIGA POLG PPT1 PRICKLE1 SCN9A SLC19A3 TCF4 TSC1 TSC2

Column: 41525_2019_106_MOESM2_ESM.xlsx-Sheet2-Gene_symbol
Caption: Further information on research design is available in the **Nature Research Reporting Summary**  Supplementary Data 1
Genes (20): ALG13 AMT CACNA1A CDKL5 EHMT1 ELP4 GABRG2 HNRNPU KCNQ2 MBD5 MFSD8 PIGA PPT1 SCN1A SCN9A SGCE SMARCA4 SMARCB1 UBE2A UBE3A
